Paper: PMC9198440
Source: Rummagene, which extracts columns of genes from supplementary tables. Genes are given as human symbols even where the study used another organism, and not in the table's order.

Column: DataSheet_1.docx-0-Gene_name
Caption: that IRRGs expression was significantly positively associated with IRRGs expression gene in NSCLC ( **Supplementary Figure S1**)  Click here for additional data file
Genes (18): ADM ATP2B1 CCL20 EREG GNAI3 IRAK2 MMP14 NAMPT NMI PCDH7 PLAUR PVR RELA RIPK2 SERPINE1 SPHK1 TAPBP TPBG
